Source: Rummagene, which extracts columns of genes from supplementary tables. Genes are given as human symbols even where the study used another organism, and not in the table's order.

Genes (11): HDAC11, HDAC6, HDAC1, HDAC8, HDAC9, HDAC7, HDAC2, HDAC4, HDAC10, HDAC3, HDAC5
Column: fphar-12-771588.nxml--Protein

Paper: PMC8645962
